Paper: PMC11786902
Gene lists read by software from the paper's tables and supplementary files (Rummagene). Names were converted to human gene symbols, whatever the organism studied; row order is not kept.

Column: mmc2.pdf-0-Unnamed_0
Genes (289): IRAK1, AP1M1, RNF135, MAP2K3, APOL6, CD38, STT3B, CD79A, JUNB, CCR5, SYK, TCN2, IFIH1, SP100, OAS1, FCGRT, IFI16, DDOST, CTSL, MLKL, SOCS3, CCL22, DERL1, STING1, CARD16, AGT, TNFRSF10B, LCN2, AIF1, ATG3, CCL14, SCARB2, RACK1, CD274, IL9R, MARCO, IL16, VWF, CCNC, CTSZ, BCL2L1, PRDM1, HSP90B1, SSR1, CCL7, NTNG2, MSRA, GBP2, IDO1, IL3RA, IL4, CALM1, MX1, TNFSF13B, DHX58, PRKCSH, MAPK1, CD3D, CSF2, REL, FBXO6, KPNB1, VRK3, FCRL4, SIRPA, ATG10, IL2RG, MT2A, CXCL1, BST2, CCL20, IL24, CXCL17, FCGR3A, AP1G1, CD44, ALOX5, OS9, IL18RAP, LTF, ADAR, IFIT3, IFITM3, CSF1, CTSS, TGFBR2, P2RX7, PSMB9, IRF3, IL36G, ARRB2, TPP1, PTK2B, IL1RN, TNFRSF17, LCP2, DNAJA2, IL3, MAFB, PLAUR, CSF2RA, APEX1, SOD1, CPA3, PIK3CB, HCST, TYK2, DDIT3, ICAM3, MRPS7, LILRA6, NLRP1, TANK, THOP1, CD3E, MCL1, STAT5B, OAZ1, MYD88, TCF7, CD22, BPI, TNFRSF9, LDHB, CCL8, CXCL8, GBA1, CDH1, ABCF1, RIPK2, IRF9, C1QBP, CXCL2, CD27, SEM1, MAPK8, C3AR1, STAT1, IL2, FCGR1A, IL32, BECN1, CCL23, HERC5, MAP2K7, CD68, CD8B, NT5E, OAS2, IL21, CXCL10, CUL1, CCR1, TIFA, TAP2, LAMP3, GADD45B, TNFSF10, IL20, CD28, CCR4, C2, TLR7, CXCR4, ZBP1, OSM, NLRC5, IRF7, ALPL, NFATC1, HMGB1, AKT3, LGALS3, RSAD2, IFITM1, NFE2L2, JAK2, OAS3, CCL5, MS4A1, IL36A, APP, IFI35, APOBEC3G, RBPJ, CASP4, CBFB, ATF2, RBCK1, IL17B, ERN1, XBP1, HAVCR2, TRIM6, ACSL3, AKT2, KRAS, CASP10, MAP2K2, PECAM1, NOD2, PRKCA, ATG13, RPS6KA3, TLN1, TMEM140, NPC2, IFI6, BCR, CCRL2, RIGI, CYSTM1, BATF, CASP5, CCL13, GSK3B, RNF31, RAF1, CASP1, CCL17, EIF2AK2, VAMP3, AP1S2, MARCKS, PGK1, JUN, GBP4, PIK3CD, OASL, LAT, GBP1, FYN, DEFA4, CGAS, C5, STAT6, SPIB, IFNL1, CCL2, NOS2, IRF4, ATP6AP2, TBK1, IL7, ACOX1, CD163, MIF, MS4A4A, LAG3, YWHAQ, DDAH2, AHR, ITLN1, IL1B, XCR1, LAT2, AIM2, PARP9, STRAP, LTB, IFI27, SAMHD1, ISG15, EIF3F, TRIM22, ATM, GBP5, UBA52, LAMP1, FOXO1, XAF1, SELL, JAK1, IFNA13, IFIT2, PPIA, TAP1, PSMB8, IL31, IL9, ATP6V0D1, PDHB, IL27, IRF1, DEFB103A, SOCS1, CD276, PLEK, TRIM5

Column: mmc2.pdf-0-CD44_1
Genes (272): IFIH1, RBPJ, ABCF1, IFI16, APP, TAP2, DEFA4, IFNA13, CALM1, NLRP1, XBP1, EIF2AK2, PIK3C3, BST2, RNF31, TNFSF13B, PLEK, CD68, FOXO1, PTK2B, CCL2, HMGB1, ATP6V0D1, CCL17, C3AR1, MAPK8, IFIT2, CASP5, DDOST, LGALS3, CCL22, MCL1, TMEM140, OAZ1, CBFB, RACK1, HCST, PRKCSH, LAT, VRK3, IRAK1, ZBP1, PLAUR, IL31, JAK2, ITLN1, IL9, AP1S2, IL32, APOBEC3G, APEX1, IFI44, CTSZ, PARP9, NLRC5, HAVCR2, MAP2K2, JAK1, CD38, IL9R, IRF4, PTGS2, IRF7, OAS2, FCGR3A, IL24, GBA1, FOS, TYK2, IFNL1, CXCL2, CSF1, DEFB103A, LTB, ALOX5, CCL14, STAT5B, IL18RAP, SYK, VAMP3, CCL5, AKT2, MAFB, MS4A4A, MAPK1, CXCL10, ATG10, SIRPA, TNFRSF9, GBP1, UBA52, MAPK13, ACSL3, ATG3, GBP4, AIF1, IL36A, IFI6, CSF2RA, PIK3CD, IFI27, CXCL8, IL4, BPI, IL4R, IDO1, DDIT3, MARCKS, ADAR, NFE2L2, CCRL2, MIF, NTNG2, IL7, CCL23, SCARB2, C5, AIM2, IL2, NOS2, SPIB, CUL1, SEM1, MYD88, CASP1, C1QBP, RIGI, P2RX7, CASP4, GADD45B, IL3RA, AHR, MLKL, IL2RG, RNF135, PSMB8, NFATC1, CGAS, RIPK2, FBXO6, IL16, TPP1, IL3, HERC5, CCL13, CD274, AP1M1, FCGR1A, TGFBR2, CTSS, PGK1, TANK, CCR4, TIFA, OAS3, CXCL17, SOCS3, GBP2, STT3B, TLR7, CD276, MSRA, AKT3, CCL7, VWF, C2, GNS, OASL, DERL1, CCR5, IL36G, LAT2, IL20, MRPS7, NOD2, ISG15, APOL6, CD27, LCP2, ATG13, TRIM6, RBCK1, CDH1, AGT, CARD16, GSK3B, SSR1, PPIA, OAS1, MS4A1, TBK1, MX1, LTA4H, ALPL, UBE2L6, CD8B, XAF1, EIF3F, TNFSF10, CCL20, STAT1, GBP5, MAP2K4, CD3E, KPNB1, ARRB2, LAG3, DHX58, CTSL, DDAH2, TRIM22, PIK3CB, MS4A7, MAP2K3, PRDM1, ATF2, IFITM1, IL27, PSMB9, NPC2, FCRL4, TNFRSF17, IL17B, RSAD2, BATF, ERN1, OS9, IFIT3, LEF1, IL1RN, TCF7, REL, ICAM3, SP100, CCL8, CASP10, LILRA6, IL1B, AP1G1, XCR1, IL21, IRF1, MARCO, CD79A, CSF2, CCR1, STRAP, STING1, CD86, LCN2, IFITM3, PTGER4, ATP6AP2, IRF9, TCN2, LAMP3, MT2A, SELL, JUN, HSP90B1, TNFRSF10B, CD22, SOCS1, TAP1, CPA3, FCGRT, RIPK3, DNAJA2, NT5E, FYN, SOD1, PRKCA

Column: mmc4.pdf-0-participant
Genes (164): IL3, CXCR4, TRIM5, DHX58, LDHB, DTX3L, BECN1, RPS6KA3, CCL7, OS9, IL18RAP, IL27, TPP1, TIFA, LGALS3, STAT1, IFIT2, RNF135, DDAH2, CCRL2, ADAR, CD69, STAT2, CASP10, FBXO6, IL32, STRAP, CTSL, P2RX7, PTK2B, TLR7, LTB, MAP2K4, CCL20, APOL6, TNFSF13B, SOCS3, IFI16, IL1RN, IL20, GBA1, SH2D1A, TCN2, MCL1, IL36A, ATM, KLRB1, OAS1, C3AR1, NPC2, IRF9, IFI27, CXCL1, PLEK, MAPK13, MAFB, MAP2K3, IFNA13, CXCL17, C5, CCL4, CARD16, C2, OAZ1, UBE2L6, IFITM1, MS4A4A, PTGS2, IFI44, REL, AP1S2, IL7, PSAP, TANK, IL16, TRIM21, ATF2, RIGI, MAP2K2, CCL23, CTSZ, CD276, CD38, SCARB2, MAPK1, PTGER4, AIM2, BCL2L1, MYD88, EIF2AK2, CXCL2, CXCL10, CTSS, SP100, BST2, CXCR3, LAMP3, APOBEC3G, CD163, JUN, PSMB9, IFI35, BATF, IL9R, CDH1, MAP2K7, CASP1, CD27, IFITM3, DERL1, TNFSF10, IFIT1, IL4R, IL1B, ATG10, NT5E, SAMHD1, DDIT3, IRF7, ZBP1, BCR, GNS, CD86, RBCK1, TAP1, MS4A7, CGAS, GBP1, ARRB2, DNAJA2, MARCKS, ERN1, CCL22, CCL3, IL2, XCR1, RIPK3, PARP9, PIK3C3, IL3RA, LILRA6, NFE2L2, FCGR1A, AGT, HERC5, IL31, VAMP3, PSMB8, HAVCR2, CCL13, CCL17, SELL, GBP4, CD68, OSM, VWF, TMEM140, IFI6, JUNB, IFNL1, CCL8, CUL1, KPNB1, UBA52

Column: mmc8.pdf-0-Unnamed_2
Genes (6): CD276, IL3, IL2, FOXO1, TLR9, IFNK

Column: mmc8.pdf-0-Unnamed_3
Genes (5): BNIP3, C4A, LAT, IL38, CCRL2

Column: mmc8.pdf-0-Unnamed_8
Genes (5): RP1, SIGLEC5, PYCARD, CXCL5, PIK3CD

Column: mmc8.pdf-0-Unnamed_10
Genes (5): SPI1, ACSL1, GBA1, LAMP2, TBXT

Column: mmc8.pdf-68-TRIM22_O_IFI35
Genes (6): ICAM3, IFI16, OCA2, TRIM21, C5AR1, EGLN1

Column: mmc8.pdf-68-S1
Genes (12): CASP1, CD27, NPPA, TRIM6, IFIH1, ITK, F9, CD274, TAP2, MAPK9, DTX3L, ISG15

Column: mmc8.pdf-68-Unnamed_1
Genes (7): FBXO6, HERC5, IFIT3, OCA2, IFITM1, APOL1, GADD45B

Column: mmc8.pdf-68-Unnamed_2
Genes (5): STAT1, OAS3, OCA2, PARP9, GBP5

Column: mmc8.pdf-130-Unnamed_1
Genes (12): IFITM3, DYSF, TLR8, LTF, FCGRT, IL1R2, CDH1, MAPK1, ACSL1, SOAT1, DNAJA2, ALOX5

Column: mmc8.pdf-130-TAP1
Genes (9): PFKFB3, BECN1, LCP2, LGALS3, AIM2, RB1, GSK3B, NLRC4, IFITM1

Column: mmc8.pdf-130-Unnamed_2
Genes (12): EGLN1, SCGB2A2, IFI16, C5AR1, TLR8, OCA2, HCK, HERC5, ALOX5, ICAM3, CD27, PSMD1

Column: mmc8.pdf-130-Unnamed_3
Genes (10): ITK, CASP1, MAPK9, IFIH1, IFI27, NPPA, TRIM6, DTX3L, CD274, TAP2

Column: mmc8.pdf-130-Unnamed_4
Genes (9): ISG15, IFIT3, APOL1, CXCL10, FBXO6, OCA2, GADD45B, PSMD1, STAT1

Column: mmc8.pdf-130-Unnamed_5
Genes (5): PARP9, GBP4, OCA2, GBP5, OAS3

Column: mmc8.pdf-130-Unnamed_6
Genes (5): OASL, IFI35, UBE2L6, ZBP1, IFI44

Column: mmc8.pdf-140-Unnamed_2
Genes (9): CRP, IL17F, LEF1, IL7, DNAJA2, NFATC4, TPSAB1, AGT, IL2

Column: mmc8.pdf-140-Unnamed_4
Genes (10): PSEN1, IRF7, LIF, C3AR1, ZBP1, SP100, GNS, TIMP2, IL38, IL22

Column: mmc8.pdf-140-Unnamed_5
Genes (17): UBE2L6, IL34, NT5E, BNIP3, TLR9, TRIM5, DTX3L, CD14, IL1RN, CD70, DNAJA2, MAPK9, IL22, HMGB1, CCR7, IFITM1, RB1CC1

Column: mmc8.pdf-140-Unnamed_6
Genes (9): AIM2, CHUK, IFI44, AKR1C3, IFIT1, PARP9, IL22, IFIH1, LAMP3

Column: mmc8.pdf-140-Unnamed_8
Genes (16): IFI16, TNFSF10, KPNB1, TBXT, GBA1, STAT2, SPI1, TAP1, C5, THBS1, LRG1, CASP1, PLEK, GADD45B, IFI6, STAT1

Column: mmc8.pdf-140-Unnamed_11
Genes (5): IFIT2, CTSL, BST2, OAS3, APOL6

Column: mmc8.pdf-140-Unnamed_12
Genes (6): EIF2AK2, GBP5, TRIM22, MX1, RIGI, RSAD2

Column: mmc8.pdf-168-IL7
Genes (6): IL2, IL17F, NFATC4, AGT, TPSAB1, CRP

Column: mmc8.pdf-168-PT
Genes (7): LGALS3, CAP1, CD200, CCL26, TGFB3, VWF, IL23A

Column: mmc8.pdf-168-ER4
Genes (8): SP100, GNS, IL38, C3AR1, ZBP1, LIF, IL22, IRF7

Column: mmc8.pdf-168-TLR9
Genes (11): HMGB1, IFITM1, UBE2L6, BNIP3, IL1RN, RB1CC1, CD70, IL34, IL22, TRIM5, NT5E

Column: mmc8.pdf-168-Unnamed_0
Genes (8): GADD45B, PLEK, TBXT, STAT1, C5, STAT2, TNFSF10, SPI1

Column: mmc10.xlsx-Lim_lancetID_datafile_S1-Unnamed_1
Genes (767): SIRPA, VAMP3, JAK2, ENTPD1, CYP2E1, TRIM56, MRPS7, CD28, PRKCSH, HERC5, ARRB2, TBK1, MVP, CD8B, CXCR1, CFLAR, ATP6V0D1, APP, IL2, IFNA5, OS9, CSF1, ATG12, MTOR, LILRA3, IRF9, MAPK1, PELI2, CD8A, CSF1R, FOXP3, APOBEC3G, IL11, CD40LG, IL1RAPL1, PTGER2, IL23A, IL7R, SLC11A1, TLR2, REL, SAMHD1, APOL6, IL19, DEFA4, PTPRC, ITPR3, IL23R, CCR10, FPR1, SH2D1A, IFNA6, DERL1, STAT4, HLA-DOB, FOS, CDK4, IL18BP, STING1, LDHB, LAG3, MYC, RAB5C, LTF, DDOST, CD44, PLG, IL25, IFI6, FYN, TCL1A, CRP, MGAM, RHOG, MAFB, PECAM1, EVL, NFATC3, IL31, CTSZ, JAK1, LTA4H, IL22RA1, TMEM140, NOX1, TLR3, IL16, CR1, SIGIRR, APEX1, IL1A, DDAH2, ATG13, THOP1, TPP1, CARD16, DIABLO, TRIM33, SP100, CCNC, CXCL9, CCR9, SMAD5, GSK3B, IL27RA, UBE2L6, IL1B, TCIRG1, KLRC1, CCL24, IL9R, PLAT, CXCR4, TLR1, BLK, PTGS2, F5, CD276, IL18R1, SORT1, CCR6, ATM, ALOX5AP, GBP5, NMT1, IL1R1, RNASEL, P2RX7, PDCD1LG2, OAS1, IFIT2, EPHX2, TIMP2, CCR7, MAPKAPK2, ZBP1, CXCL13, IL36RN, IL37, CD68, SYK, FCRL2, TBXAS1, LCK, IL4R, IL17B, IL3, SPI1, IKBKE, CD14, CD27, CD4, CXCR2, GZMA, PTPN6, IFNA8, HSP90AA1, CCR2, IL13, GADD45B, DNAJC10, IL17RD, NRDE2, MAP3K7, PLEK, S100A12, RPS6KB1, IL36B, ABCF1, IL20RA, KPNB1, OAS3, ACE, GUCY1B1, NCR3, IL2RG, HMOX1, CSF2RB, STAT5B, IL10RB, OAS2, CCL22, PDHB, HAMP, CD79A, STAT6, PLEKHA1, BCL2, IFIT1, C3AR1, MAPK14, CREBBP, CCL5, PSAP, CCRL2, GUCY1A1, ATF6, ALOX12, IL18RAP, HLA-DQB1, CDH1, GBP2, CALM1, EBI3, PTGER4, RASGRP4, MME, NCF2, IL36G, IFNA2, JUN, DDIT3, MS4A4A, CD6, HDC, PRKCQ, CXCL10, IL12RB2, KLRD1, HLA-DPA1, PIK3CD, IL1RN, PIK3C3, TBP, CUL1, NAMPT, PLCG2, NCF4, RB1CC1, IL12B, TXN, NFATC2, DHX58, SMAD4, RSAD2, EIF2AK3, RBCK1, BCL6, LAT2, BNIP3, ICOSLG, ACSL1, PRKCA, ADORA2A, IL20, RAC2, TNFSF13B, BDKRB2, IFI16, CASP3, ACKR4, CCL28, IL1RAPL2, CCL11, ADGRE5, IL26, FURIN, GPX7, IL17D, APBB1IP, CCL17, IFNG, LANCL1, CCL23, IL17RA, HSP90AB1, IDO1, IFNAR1, SUGT1, IL17C, CPA3, RNF31, IL20RB, CXCL11, PARP1, IL12RB1, MAF, ATG10, KDM6B, IL1RAP, CRK, CX3CR1, SCARB2, IL6R, NAE1, MAP3K8, NPC2, TRAF3, C1QBP, FCGR2A, VCAM1, STAT5A, CXCL14, RELB, TNFRSF10B, IL12A, TAB1, PTK2B, PIK3R3, PYCARD, BCL3, CEACAM3, LYN, MYD88, UBE2N, CAP1, ALOX15, TCN2, HLA-DMB, GBA1, NLRC4, IL36A, OAZ1, STAT1, RIPK1, SIGLEC5, CASP10, TRIM25, IRAK3, CCL13, IFITM2, RNF114, RIPK3, FBXO6, ALPL, RACK1, SOCS3, LRG1, PSMB10, CD3E, HAVCR2, C5, JUNB, PSMB9, AKT1, CD3G, CX3CL1, GAB2, NLRP3, GUSB, IL6ST, PSMB8, CXCL3, PLIN4, ANPEP, IFIT3, HCK, IFNGR2, TRAT1, IFNW1, PSEN1, AP1S2, PFKFB3, ITGB7, NOS2, CXCL5, SOD2, WAS, ADGRG3, NEU1, IRF4, TXNIP, IRF7, TGFB2, ULK1, IL4, STK11IP, CCL20, CD2, HLA-C, MAP2K7, PRCP, MAP3K1, TNFRSF1A, TRIM5, ACKR2, CCL16, TRAF6, CTSG, NDUFS8, TAP2, IL24, FCRL4, ATF2, ZAP70, CD209, FCAR, DYSF, THBS1, RPS6KA1, RNF135, CXCL16, GLA, NCF1, CCL19, JAK3, MCL1, IL36R, TLR4, NCR1, LITAF, IKBKG, CD79B, YWHAQ, IL7, IL1R2, SSR1, CSF3, IFI44, TGFB3, HLA-B, RGMA, IFNL1, ICAM3, CXCL12, CD40, GNLY, TBX21, PIK3R6, IL10RA, TLN1, MAVS, IL13RA1, GCA, LAMP3, CD81, IL31RA, BATF, MRC1, ALOX5, C2, CD80, PIK3R5, SELE, PARP9, CTSL, CCL1, PRKCD, XCR1, TNFRSF17, IRF3, IL17F, CD1E, CXCL8, TYROBP, MLKL, VRK3, TNFSF10, KLRK1, ATF4, HLA-A, VWF, CD59, GATA3, VEGFA, CD163, PIK3CG, AHR, LILRA6, MAPK13, IFNK, MAP2K2, CXCL6, MAP1LC3A, MAPK9, CASP4, MAPK8, CCL26, GBP1, CYSTM1, SP1, XBP1, ALPK1, RASGRP1, CD38, TAP1, TRIM22, TGFB1, NFATC1, RAB7A, CCR5, CTSW, ITGAM, PIK3R4, CXCL2, TANK, ACKR3, IL2RB, CTLA4, SELL, IL3RA, TNFSF9, KIR2DL1, GBP4, LEF1, SOCS1, NLRP1, GLB1, FOXO1, IFIH1, SPIB, IFNLR1, IKBKB, ATG7, CCR4, LAMP1, CCL7, LTC4S, HLX, TXK, LILRA5, IL22, MAP3K5, CD3D, MT2A, CCL14, HSP90B1, PGK1, NFAT5, TOLLIP, CHUK, C3, RAB31, GK, ACSL3, SMAD3, CARD11, IFNL4, ICOS, PIK3CB, CCL2, NFE2L2, TRAM1, STRAP, CCL27, MARCKS, CXCR3, ITGAX, ITLN1, NT5E, EOMES, WIPI1, IL2RA, C5AR1, SEM1, IL15, FAS, SOD1, PANX1, PDCD1, TNFRSF9, CD244, IL6, MS4A7, HSD11B1, TRIM6, IFI35, IRF1, NTNG2, CGAS, HLA-DRA, CD86, IL18, RBPJ, TLR7, RAF1, TRAF2, IL5, TIFA, IL9, LCP1, TRIM21, DNAJA2, KIR2DL3, BDKRB1, CCR1, AKT3, IL17A, IL34, GNS, GSTM4, MX1, PRF1, RPS6KA3, BECN1, CXCR6, CTSS, IGFBP7, IL17RE, MAP3K3, IL10, NOD2, ACOX1, PLAUR, TYK2, IL32, IRAK1, ADAR, ISG15, FGR, IL11RA, HLA-E, EGLN1, AP1M1, LAMP2, CD19, CASP1, FASLG, ITGAE, IFNB1, ACSL4, SDHA, ELANE, IL5RA, CCL15, ITGB2, TNFSF4, EIF3F, AGT, TLR5, IL33R, CCL21, HMGB1, CASP5, CD22, LTBR, LIF, HLA-DMA, ACVR1, AP1G1, RELA, CTSA, IFI27, AKT2, MEFV, CBLB, ATG4A, IFNAR2, IL27, RUNX3, UBA52, HCST, IFITM3, ALAS1, PNOC, CASP8, STAT2, MS4A1, CD70, CXCL1, IL21, LAT, RIGI, CD274, ETS1, TNFRSF18, CCR3, NKG7, MS4A2, NEO1, PRDM1, NGLY1, MAP2K4, PLAU, HLA-DQA1, CXCL17, DTX3L, CD69, FCGRT, HK3, IL22RA2, ATP6AP2, LILRB2, TLR6, TGFBR2, PLCG1, XAF1, CCL8, MARCO, ATG3, CD84, IL33, OASL, CD247, STAT3, PSTPIP1, STT3B, KRAS, HPRT1, CSF2RA, NFATC4, JAML, IL38, BST2, PIK3CA, LRRK2, MIF, TIGIT, CBL, TNF, TLR8, DDX5, GZMB, LCN2, TMPRSS2, CBFB, AIF1, PTPN4, CSF3R, LGALS3, SELENOS, ATP6V1B2, TNFRSF4, CSF2, PELI1, BCL2L1, OSM, IL13RA2, BPI, FPR2, MDFIC, TAB2, PAK1, IL15RA, CCR8, EIF2AK2, PXN, MSRA, TNFRSF25, AIM2, ULK2, CEBPB, NLRC5, IFITM1, RIPK2, NRAS, MAP2K3, NOTCH1, KLRB1, TNFSF18, HPGD, LIMK2, CCL18, TCF7, HLA-DPB1, ERN1, IL17RB, PPIA, SLC2A3, CD36, BCR, LCP2, VSIR, NFKB1, MKNK1, GZMH, TLR9, IL21R, SERPINA1, IRAK4, CXCR5, LTB, ITK, CCL25, NFKB2, IL17RC, ITGAL

Column: mmc12.xlsx-cluster11-V1
Genes (57): ICAM3, ALOX5, ALPL, TCF7, LTA4H, SOD1, CPA3, C1QBP, ATP6AP2, PECAM1, CD8B, FOXO1, TNFRSF9, IRF3, HLA-DQA1, RBPJ, TYK2, AKT3, TGFBR2, TNFRSF10B, MAPK8, CD79A, EIF3F, LAMP1, GSK3B, SPIB, PGK1, JAK1, STAT5B, PIK3CD, PIK3CB, CD22, LEF1, CSF2RA, HLA-DMB, AP1G1, ABCF1, CD44, SYK, MS4A1, KRAS, STAT6, NLRP1, ATP6V0D1, AIF1, ATG13, SIRPA, ACOX1, STT3B, PRKCA, AHR, FCGRT, NFATC1, PRKCSH, AKT2, CD28, MSRA

Column: mmc12.xlsx-cluster11-V2
Genes (65): CCR1, STAT1, CD274, CCL23, TIFA, FCGR3A, LCP2, GBP2, CCL7, NOS2, PLEK, TAP2, AGT, IL24, CSF1, GBP1, IL36G, IFNA13, ACSL3, CCL13, MT2A, MLKL, IL2, APOL6, FBXO6, JAK2, GBP5, MCL1, C2, CCL2, DEFB103A, CUL1, IL17B, PRDM1, NTNG2, NLRC5, IL18RAP, SOCS1, CCRL2, TBK1, CCL22, IL20, ATG3, TRIM6, CASP4, VAMP3, CASP10, GADD45B, RIPK2, CARD16, REL, CXCL17, IL4, FCRL4, FCGR1A, IDO1, IL27, IRF1, IL3, PLAUR, NOD2, MARCO, IL21, CASP5, IL9

Column: mmc12.xlsx-cluster11-V3
Genes (76): GBP4, RIPK3, TRIM22, IFIH1, IFI16, TMEM140, TNFSF13B, DDIT3, RBCK1, IFITM3, CASP1, SELL, OAS1, BST2, CCL8, DTX3L, HERC5, IRF9, HLA-E, APOBEC3G, CD38, EIF2AK2, XAF1, HAVCR2, RSAD2, PARP9, MX1, SP100, PSMB8, ADAR, TRIM21, TLR7, MARCKS, TAP1, C3AR1, UBE2L6, HLA-B, IRF7, STAT2, IFIT2, OAS2, CGAS, LAMP3, KPNB1, MS4A4A, MAFB, IFI44, TNFSF10, DHX58, TCN2, RNF31, RIGI, IFI35, TRIM5, LILRA6, IFIT3, MYD88, AIM2, IFITM1, GBA1, CXCL10, PSMB9, RNF135, BATF, HLA-A, OAS3, IL1RN, IFIT1, SCARB2, IFI6, IFI27, CTSL, OASL, ZBP1, ISG15, DDAH2

Column: mmc12.xlsx-cluster11-V4
Genes (30): CCL5, STING1, BPI, AP1M1, LAT, TLN1, PDHB, LAT2, PPIA, CCNC, LTF, MRPS7, VRK3, RAF1, APP, DEFA4, DDOST, HCST, APEX1, CD3E, THOP1, IRAK1, MIF, FYN, RACK1, CALM1, YWHAQ, CBFB, LCN2, HMGB1

Column: mmc12.xlsx-cluster11-V5
Genes (16): SAMHD1, CD86, AP1S2, TPP1, MS4A7, IL15, NPC2, CD68, CTSZ, GNS, HLA-DPA1, PSAP, CD163, CTSS, OS9, P2RX7

Column: mmc12.xlsx-cluster11-V6
Genes (20): VWF, DNAJA2, UBA52, MAP2K2, PTGER4, CYSTM1, ITLN1, MAP2K7, BECN1, LGALS3, ARRB2, BCL2L1, OAZ1, STRAP, PIK3C3, IL3RA, CDH1, MAP2K3, MAPK1, IL7

Column: mmc12.xlsx-cluster11-V7
Genes (20): CSF2, IL9R, NFE2L2, PTK2B, ATG10, IL36A, SOCS3, XCR1, CD276, DERL1, CXCL2, CCL20, ATF2, CCL17, IFNL1, IL1B, TANK, C5, IL31, CCL14

Column: mmc12.xlsx-cluster11-V8
Genes (7): CXCL8, CXCL1, MAP2K4, CXCR4, ATM, PTGS2, JUN

Column: mmc12.xlsx-cluster11-V9
Genes (16): SH2D1A, CD3D, CXCR3, RPS6KA3, LDHB, IL4R, MAPK13, IL16, CD27, CCR4, BCR, NT5E, IL32, ERN1, LTB, KLRB1

Column: mmc12.xlsx-cluster11-V10
Genes (6): CCL4, FOS, CD69, OSM, CCL3, JUNB

Column: mmc12.xlsx-cluster11-V11
Genes (9): XBP1, SEM1, SSR1, IRF4, CCR5, HSP90B1, IL2RG, TNFRSF17, LAG3

Column: mmc13.xlsx-LMM_disease-gene
Genes (767): CAP1, JAK2, CCL20, IL16, ITGAL, IL6ST, ATG12, CSF2, C1QBP, PIK3CB, TLR3, ANPEP, PANX1, PLEKHA1, EGLN1, TCN2, IFIT2, CX3CL1, IL2, TGFB1, ACSL1, IKBKB, XCL1, PIK3R5, IFITM3, TLN1, MGAM, SOCS1, NOD2, PTGER2, CD1E, JAK3, DDX5, TRAF3, PIK3R4, FGR, LTBR, CR1, CDK4, TNFSF10, BECN1, GADD45B, CCL25, IL10, CARD11, MAP3K7, IL3RA, STAT6, CD14, CXCL3, IL12RB1, ICOSLG, IL18, ICOS, IFNLR1, ACKR4, IL22RA1, IFNA13, IL38, EBI3, RELB, APBB1IP, IFI44, DEFB103A, CCL1, RPS6KA1, FOS, LAMP1, DHX58, BATF, CTSG, ALPK1, PDCD1LG2, CXCL17, PIK3CG, TGFB3, IL1A, STK11IP, ITLN1, IL17B, NPC2, APEX1, LTF, ACSL3, CD40LG, IRAK1, DNAJA2, AIM2, PIK3R3, C5, SELE, RAC2, SAMHD1, VRK3, CCL4, TPSAB1, IL5RA, MAP2K2, NEO1, FCGR3A, NFAT5, PDCD1, CXCL1, RIPK3, MYC, CXCL9, TNFRSF10B, IRF7, LEF1, WAS, PRF1, CCL11, TLR6, IFNB1, TIGIT, CD209, ATP6V0D1, CGAS, CD247, TCIRG1, FOXP3, GLA, GSK3B, FCRL4, CD27, SMAD5, BDKRB2, IL11RA, LRRK2, CX3CR1, TRIM25, PSMB9, CCL2, PSTPIP1, JUNB, ITGAE, TNFRSF18, IL11, APOBEC3G, LAG3, AIF1, IL7R, RNASEL, STAT5B, IL36R, IL20RB, HSP90AA1, BCL6, CD59, VCAM1, IL15, ATF2, MS4A7, AKT2, IL18RAP, MVP, TRIM5, NLRP3, CSF3, HLX, LILRA6, TLR8, CUL1, KLRD1, GUCY1B1, VEGFA, IL17F, ADGRE5, LTC4S, IFNW1, CRK, HMOX1, LRG1, SH2D1A, DDAH2, TLR5, RB1CC1, NOS2, FBXO6, C3AR1, GBP5, MARCKS, MAP3K8, PLAUR, AP1S2, CARD16, HSD11B1, TNFRSF25, HERC5, IL33, AKT1, SELL, IL13RA2, IL23A, GNLY, CFLAR, SIGLEC5, XCR1, PELI2, JUN, TCF7, CCL23, NFATC3, PECAM1, OSM, YWHAQ, PRKCQ, MT2A, PIK3C3, TRIM6, UBE2L6, EIF2AK2, HMGB1, FAS, NMT1, RGMA, IFIT3, RAB31, LAMP3, HPGD, XAF1, ALAS1, ATF6, BPI, SMAD3, IL12B, IFI16, OAS2, SIGIRR, CCL7, CXCL13, HSP90AB1, IL17RA, IL5, IKBKG, IL26, OASL, NFE2L2, GZMH, DDOST, IFIH1, CCL22, CD276, STAT3, TOLLIP, ALOX12, ITGAM, ENTPD1, FCRL2, SLC11A1, SIRPA, CD6, TXK, IFNA2, KIR2DL1, PIK3CD, GBP4, LAT2, TBP, IFI35, ULK2, SLC2A3, ATP6AP2, GBP2, PLG, PTGER4, CD69, IL7, REL, PRKCSH, IL17RD, MTOR, CD22, MRC1, IL1RAPL2, SUGT1, IL36RN, DYSF, TBK1, NLRP1, NOTCH1, PARP1, SORT1, TAB1, TYROBP, TCL1A, NFKB1, RPS6KB1, ALOX5AP, IL25, NCR3, CTSW, IL21R, CXCR5, RSAD2, TAP1, CASP4, CCR8, IL1RAPL1, CXCL6, RASGRP4, BCR, MAPK13, FURIN, CD8A, ITK, CD81, IL17RC, IDO1, ATG10, CCL17, IL15RA, STAT5A, PLAT, ATG13, LILRB2, VSIR, FOXO1, ICAM3, CD79B, CBL, IRF3, IFNK, GBA1, IL24, RACK1, TMPRSS2, GBP1, TNFSF9, CSF3R, CASP10, TNFSF18, GAB2, KIR3DL1, CCRL2, CXCR1, ATG3, IFITM1, RAB5C, MKNK1, EOMES, WIPI1, IL34, IRF1, ACVR1, TNFRSF17, MSRA, DDIT3, PDHB, CHUK, HDC, MME, BCL2L1, TNFRSF1A, IFITM2, MAFB, IL22, PTK2B, IL18BP, MAP2K3, NFATC4, NRAS, GUCY1A1, CCL16, HSP90B1, TRIM22, ETS1, TBXAS1, JAK1, HCST, CEBPB, IL17C, CXCR4, SOD2, ALPL, CD2, IL17D, TGFB2, PTPN4, LCP2, IL12RB2, CDH1, CD19, IL12A, PLIN4, ACOX1, IFNA5, LANCL1, AKT3, NCF4, NCF2, CXCR3, CTSA, ATG4A, CCL8, TIMP2, CCR2, CCL26, IFNA6, LAMP2, ABCF1, CTSZ, CASP5, RNF135, RIGI, PTPN6, RAF1, SPIB, CSF1, KPNB1, ZAP70, PSMB10, ATG7, TRAF6, HK3, SP100, NAE1, NEU1, PAK1, IL17RE, LGALS3, LDHB, IL31, NGLY1, IL27, MAP2K4, EIF3F, PLAU, ATP6V1B2, IL31RA, TYK2, PTPRC, CD79A, CCL21, IGFBP7, IL1B, DNAJC10, BST2, IFNG, MAF, IRF4, CCR4, STRAP, THBS1, PYCARD, CD38, RBPJ, P2RX7, SELENOS, PRCP, ALOX5, PRKCA, IFNL1, TRAF2, GATA3, ADAR, MAPK8, SCARB2, KDM6B, MDFIC, CXCL14, NRDE2, BCL2, CYSTM1, ITGB2, PSEN1, TBX21, IL2RA, SOCS3, MAP3K3, SEM1, IL9R, NDUFS8, AP1M1, PSMB8, TIFA, NOX1, IL21, DTX3L, IL23R, CD244, LCN2, CCL24, CCL3, FCAR, NCF1, ALOX15, NFATC1, LILRA3, IL17A, RUNX3, RASGRP1, LIF, IL36B, IL6, LILRA5, ACKR3, TGFBR2, IKBKE, BDKRB1, CD44, OAS1, CCL5, MCL1, TLR7, PXN, CALM1, CPA3, PELI1, SMAD4, IFI6, PIK3CA, ITGAX, CD84, MAP1LC3A, CCL19, IL10RB, SPI1, FCGR1A, CD36, CCL18, GZMA, TRAT1, CCL14, CBFB, KRAS, UBA52, SYK, VWF, DIABLO, PLCG1, LAT, MAPKAPK2, SERPINA1, IL20, RIPK2, IL9, ITGB7, TXNIP, FPR1, NLRC4, CCR10, FPR2, STAT4, MX1, IL2RB, IL4, NFKB2, SOD1, CXCL16, TPP1, IL4R, IFNL3, PNOC, LTB, NTNG2, NT5E, GLB1, CCNC, TXN, ZBP1, CD163, RELA, CCR5, ERN1, NCR1, CD8B, LCP1, CSF2RA, CD40, IL10RA, CD70, CXCL8, FCGR2A, PPIA, MYD88, CD274, ACSL4, LTA4H, CD28, CXCR2, CD86, BNIP3, APP, CASP1, SDHA, MS4A1, GZMB, GSTM4, CCL15, RIPK1, CBLB, IFNAR2, TLR2, SSR1, ELANE, MAP2K7, CXCL2, PRDM1, GNS, UBE2N, CXCL12, MAPK14, AGT, FASLG, GK, NKG7, IFNL4, C2, APOL6, CTLA4, IL22RA2, F5, EVL, ACE, HPRT1, CD3G, CCR7, HCK, DERL1, CD80, CXCL10, MRPS7, IL3, IRAK4, C3, NAMPT, LYN, TRIM21, IFI27, IRF9, TNFRSF4, MAP3K5, STING1, ACKR2, IL20RA, PGK1, CREBBP, IL2RG, IL36G, IL37, IL33R, ISG15, GPX7, MAP3K1, PARP9, JAML, CTSL, STT3B, ADORA2A, CCR1, KLRC1, PTGS2, CCR3, CSF1R, ATF4, AHR, IL6R, CXCL5, NFATC2, BLK, EPHX2, ADGRG3, ARRB2, CASP3, CTSS, CYP2E1, TNFSF13B, TAP2, CCL13, LCK, TNF, TNFSF4, CD3E, ITPR3, LITAF, IL1R2, MIF, CASP8, VAMP3, BCL3, IL1RAP, IL1RN, KLRB1, IFNA17, AP1G1, XBP1, RHOG, PFKFB3, MS4A4A, IL13, IFNA16, RNF114, CXCL11, RPS6KA3, DEFA4, CRP, IFNGR2, CCR6, CSF2RB, LIMK2, CD68, C5AR1, TRAM1, MAPK1, OS9, EIF2AK3, IFIT1, TAB2, CCL27, IL32, CCR9, SP1, GCA, TANK, PSAP, MLKL, MAVS, STAT1, TLR1, PLEK, IL18R1, MAPK9, ATM, KIR2DL3, RAB7A, FYN, RNF31, PRKCD, ULK1, CEACAM3, PLCG2, IFNA8, MARCO, CD4, HAMP, OAS3, RBCK1, IFNAR1, FCGRT, CXCR6, IL1R1, PIK3R6, STAT2, NLRC5, THOP1, IL19, CD3D, CCL28, KLRK1, IL13RA1, TMEM140, GUSB, TNFRSF9, OAZ1, IL36A, IL27RA, TLR4, TLR9, TRIM56, S100A12, MEFV, MS4A2, HAVCR2, IRAK3, IL17RB, TRIM33

Column: mmc13.xlsx-LMM_ExposedvsHealthy-gene; mmc13.xlsx-LMM_Covid19vsHealthy-gene; mmc13.xlsx-LMM_Covid19vsExposed-gene
Genes (259): MME, CD36, HAMP, TGFB3, CDH1, ATP6V0D1, PSMB8, IFIT1, RIPK3, CD70, NTNG2, PLCG2, CD3G, ZBP1, IFI44, IL22RA2, CCL26, GBP1, ALPL, ATP6AP2, KRAS, IL1R2, TNFSF10, GBP4, BPI, GCA, SLC11A1, TAP1, P2RX7, GBP2, OAS2, VAMP3, IRF7, SCARB2, RBPJ, BNIP3, TRIM21, NLRC4, NCF2, CCR7, RASGRP1, EPHX2, CD3D, IRF9, CGAS, IL1RN, LAT, SAMHD1, PRKCD, GK, PECAM1, IFIH1, THBS1, IL36RN, OAS1, TRIM25, TLN1, IL36R, FCGR1A, ITGAX, LEF1, AIM2, C2, MAPK9, HCK, IFNA17, F5, CARD16, RNF31, IL7, GADD45B, TLR8, APOL6, NDUFS8, RIGI, RGMA, CTSZ, SPI1, DDX5, LAMP3, CCR1, CRP, LIMK2, CPA3, CCRL2, TLR9, NFATC4, IL34, FCGRT, SMAD4, LCN2, JAK1, OASL, HERC5, TRIM5, CXCL6, IL1RAP, SOCS1, S100A12, LGALS3, KPNB1, ICOS, LTF, CD274, CAP1, IL21R, CD27, TRIM6, MARCKS, ITK, PSMB9, STAT1, LYN, STAT5B, LIF, CTSL, GSK3B, IL17RD, BECN1, ISG15, IFNW1, C3AR1, MX1, CASP10, CUL1, IFNK, AKT3, ALOX5, TRIM22, RB1CC1, IFI16, LANCL1, IFI35, C5AR1, SORT1, WAS, CASP4, MYC, KDM6B, PTGER4, SELL, IFITM1, CCL20, PLEK, NLRC5, IFI27, PARP9, SLC2A3, CASP1, SIGLEC5, GBA1, GUCY1B1, IL22, IFIT3, XAF1, PLAUR, GNS, TIMP2, IFI6, MSRA, IL6ST, PIK3CG, PRCP, BST2, BCL2L1, IFIT2, TPSAB1, ETS1, CXCL10, HMGB1, DEFA4, ADAR, ANPEP, BDKRB1, KIR2DL3, IL2, STAT2, CRK, ICAM3, CD38, IL17D, EVL, TRAF2, CXCL5, MYD88, TCN2, CD14, PIK3CD, HSP90AB1, FOXO1, SP100, GBP5, TMEM140, IL17F, MRC1, CD276, SYK, MAP3K1, NFKB1, RSAD2, EGLN1, SDHA, IL23A, TPP1, DNAJA2, CCL18, NT5E, TNFRSF9, GPX7, FCAR, EIF2AK2, FBXO6, LCP2, PSEN1, RBCK1, DHX58, RNF135, TLR7, DDAH2, MAP3K3, GUCY1A1, IFITM3, DYSF, IL38, MS4A4A, IL6R, CSF1R, PFKFB3, IFNA16, TNFSF13B, LAMP1, VWF, CD1E, IL12RB1, UBE2L6, TAP2, MAPK1, IL11RA, SSR1, MAPK14, DTX3L, LAMP2, AP1G1, ACSL1, CTSA, CHUK, TNFRSF25, FOXP3, IL2RG, APOBEC3G, LRG1, IL31, TGFB1, MT2A, OAS3, TOLLIP, PYCARD, AGT, IL15
